Paper: PMC6380277
Gene lists read by software from the paper's tables and supplementary files (Rummagene). Names were converted to human gene symbols, whatever the organism studied; row order is not kept.

Column: supp_069773.118_Supplemental_Table_3.xlsx-All_IR-ensembl_id
Caption: Supplemental Material
Genes (1609): AAGAB AARS2 ABCA1 ABCA2 ABCA3 ABCA7 ABCB10 ABCB6 ABCB8 ABCC3 ABCF3 ABHD12 ABHD14A-ACY1 ABHD3 ABLIM1 ABLIM3 ABTB1 ABTB2 ACAA1 ACAD8 ACADVL ACAP3 ACBD4 ACBD5 ACOX1 ACP6 ACSF2 ACSL5 ACSS2 ACTN4 ACTR1B ACTR5 ACVR1B ADA ADAM15 ADAM17 ADAM8 ADAMTS12 ADAMTS16 ADAMTSL1 ADAP1 ADCK2 ADCK5 ADCY7 ADGRF5 ADH5 ADIPOR2 ADSL AFDN AFMID AGAP3 AGO1 AGO3 AGO4 AGRN AGTRAP AHCYL1 AHI1 AK2 AKAP8L AKAP9 AKIRIN1 AKNA AKR7A2 AKT3 ALDH2 ALDH3B1 ALDH4A1 ALG13 ALG9 ALS2 ALS2CL AMMECR1L AMN1 AMOTL1 AMPD2 ANAPC2 ANAPC4 ANGEL2 ANK3 ANKFY1 ANKH ANKHD1-EIF4EBP3 ANKMY2 ANKRD1 ANKRD13B ANKRD13D ANKRD29 ANKRD52 ANKS1A ANKS6 ANKZF1 ANXA3 ANXA4 AP1G2 AP1M1 AP2A2 AP4M1 AP5Z1 APAF1 APBB1 APCDD1L APEH APEX2 APOBEC3F APOL1 APPBP2 ARAP1 ARAP3 ARFGAP1 ARFGAP3 ARFGEF2 ARHGAP1 ARHGAP39 ARHGEF1 ARHGEF11 ARHGEF17 ARHGEF2 ARHGEF28 ARIH1 ARL14EP ARL6IP4 ARMC9 ARRDC1 ARRDC2 ARSA ARV1 ASAP2 ASB2 ASIC1 ATAD2B ATAD3B ATG2A ATG2B ATM ATMIN ATOSB ATP10A ATP11A ATP23 ATP2A2 ATP2B1 ATP5MC1 ATP5MC3 ATP6V0A1 ATP6V0B ATP7A ATP8B2 ATR ATXN7 AUP1 B3GLCT B9D2 BABAM1 BACE1 BAIAP3 BAP1 BAX BAZ1B BBS1 BBS2 BCAR1 BCL10 BCL3 BCL6 BCL9L BCS1L BDP1 BET1L BIN1 BIRC6 BLTP2 BLZF1 BMERB1 BOD1 BORA BPTF BRCA1 BRD1 BRD3 BRD9 BRMS1L BRPF1 BTAF1 BTBD19 BTN3A2 C18orf54 C19orf33 C21orf58 C2CD2 C2orf68 C4orf33 C5orf34 C8orf58 CAB39L CABLES2 CACNB1 CAD CALCOCO1 CAMK2G CAMSAP2 CAMTA2 CAPN2 CAPN7 CAPRIN2 CAPZA1 CARD10 CARD11 CARM1 CARS1 CASD1 CASP3 CATSPER2 CBL CBLL1 CC2D1A CC2D1B CCAR2 CCDC17 CCDC43 CCDC77 CCDC85C CCDC9 CCDC9B CCNC CCND1 CCNF CCNG2 CCP110 CD274 CD40 CD44 CD55 CD58 CD9 CDAN1 CDC123 CDC16 CDC23 CDC42BPA CDC42SE1 CDCA7 CDIPT CDK11B CDK9 CDPF1 CDYL CELSR3 CEMIP2 CEP131 CEP170B CEP250 CEP350 CEP70 CEP89 CEP95 CERCAM CFAP251 CFAP45 CHAF1A CHCHD1 CHD1L CHD7 CHD8 CHFR CHKB CHMP4C CHST10 CHTF18 CHTOP CIB1 CIITA CIT CLCN2 CLCN6 CLDN1 CLDN7 CLDND1 CLIC3 CLK2 CLMN CLSTN1 CLSTN3 CLTCL1 CLUH CMIP CMTR1 CNKSR1 CNPPD1 CNTNAP1 CNTROB COG2 COL18A1 COL27A1 COL6A3 COL7A1 COMMD4 COPG1 CPAP CPEB4 CPLANE1 CPNE1 CPNE2 CPNE5 CPNE7 CPNE8 CPSF1 CPSF4 CRAMP1 CRAT CRBN CRY1 CRYBG3 CSK CSNK1A1 CSNK2A1 CSRNP1 CSTF2 CSTF3 CTSF CTTN CTU2 CUEDC1 CUL7 CUL9 CXXC1 DAGLA DALRD3 DARS2 DAZAP1 DCAF1 DCAF11 DCAKD DCBLD1 DCLRE1C DCPH1 DCTN1 DCTN5 DCUN1D2 DDX11 DDX20 DDX31 DDX3X DDX41 DDX55 DDX56 DECR2 DENND11 DENND2D DENND3 DENND4B DENND5A DGAT1 DGCR2 DGCR8 DGKA DGKD DGKQ DHX30 DHX34 DHX35 DHX38 DHX9 DIP2A DKC1 DLG5 DLGAP4 DMAP1 DMBT1 DMXL1 DNAAF5 DNAAF9 DNAH14 DNAH2 DNAH5 DNAJA3 DNAJB12 DNAJC14 DNAJC2 DNHD1 DNM1L DNMT1 DNMT3B DNTTIP1 DOCK5 DOCK6 DOCK9 DOLPP1 DPAGT1 DPM2 DPY19L1 DPY19L3 DRAM2 DROSHA DSC2 DTWD1 DTX3 DUS1L DUSP12 DUSP6 DVL1 DVL3 DYNC1H1 DYNC2I1 DYNLT2B DYRK1A DYSF DZIP3 EARS2 EBF4 ECHS1 ECPAS EDC4 EED EEIG1 EFL1 EFNA1 EFTUD2 EGFR EHBP1L1 EHF EIF2AK2 EIF2B1 EIF2B2 EIF2B5 EIF2D EIF3B EIF3G EIF3J EIF3M EIF4A1 EIF4E EIF4ENIF1 ELAC2 ELL2 ELMO2 ELOA EMD EME1 EML6 ENO2 ENO3 ENTPD4 EP400 EPC1 EPHB2 EPN2 EPS8 EPS8L2 ERAP1 ERBB2 ERCC2 ESS2 ESYT1 ESYT2 ETAA1 ETFDH ETV1 EVI5L EVPL EXD3 EXOC7 FAH FAHD2A FAM114A1 FAM131A FAM171A2 FAM193B FAM241B FAM50A FANCA FANCD2 FANCG FANCI FANCL FARP1 FASN FAXDC2 FBXL12 FBXL2 FBXL3 FBXO33 FBXO4 FBXO42 FBXO5 FCHO1 FCHSD2 FGD6 FHDC1 FHIP2A FHIP2B FIBCD1 FIBP FKBP8 FLII FLNA FLOT2 FLVCR1 FMNL1 FMNL2 FN1 FNBP1L FOXJ3 FOXK1 FOXK2 FOXM1 FOXP4 FRYL FST FSTL3 FTL FUBP3 FXR1 G2E3 GAK GALE GALK1 GALNT3 GARNL3 GARS1 GAS2L1 GBF1 GCN1 GEM GFUS GGA1 GGCX GIT1 GK5 GLMN GLYR1 GMIP GNG5 GNL3L GOPC GOT1 GPAT2 GPATCH1 GPR137B GPS1 GPS2 GPSM1 GRAMD4 GRINA GRIPAP1 GRK2 GRK4 GRK5 GRK6 GRSF1 GSAP GSE1 GSS GSTCD GSTM4 GTF3C1 GTPBP10 GTPBP2 GTPBP4 GUF1 GYS1 GZF1 HACL2 HAGHL HARS1 HARS2 HAUS5 HAUS6 HCFC1 HDAC1 HDAC10 HEATR1 HEATR6 HECTD4 HERC2 HERC4 HEXD HFE HGS HID1 HINT2 HIP1R HIPK1 HLTF HMGN2 HNRNPA1 HNRNPA2B1 HNRNPA3 HNRNPM HPS1 HPS3 HPS4 HSD17B11 HSDL1 HSF1 HSF4 HSP90AB1 HSPG2 HTT HUWE1 IAH1 ICOSLG IDH3B IDH3G IFFO2 IFRD2 IFT122 IFT140 IFT172 IFT56 IGDCC4 IGF2BP2 IGF2BP3 IGFBP1 IKBKB IL12A IL18BP IL1B IL31RA ILK IMPDH1 IMPDH2 INF2 ING3 ING4 INPP4A INPP5A INPP5E INPPL1 INTS1 INTS15 INTS3 INTS7 INTS9 IPO4 IPO9 IQGAP3 IQSEC1 IQSEC2 IRAK1 ISOC1 ITGA10 ITGA3 ITGA5 ITGA6 ITGB4 ITIH4 ITPA ITPR3 ITSN1 IVD IWS1 JAG1 JMJD7-PLA2G4B JMJD8 JMY KANK2 KAT2A KAT5 KATNB1 KATNBL1 KAZN KCNAB2 KCNN4 KCTD2 KDM4A KDM4B KDM5A KDM5B KDM5C KDSR KHDC4 KIAA1671 KIF13B KIF21A KIF2C KIF7 KIF9 KIFC2 KIRREL1 KLF2 KLF4 KLHDC3 KLHL36 KMT5C KNL1 KNTC1 KPTN KRABD4 KRIT1 KRT34 KRT7 L1CAM L3MBTL1 LAMA3 LAMA5 LAMB2 LARP1 LARP4B LARP7 LENG8 LEPR LFNG LGALS8 LGALSL LIG3 LINS1 LIPG LLGL1 LLGL2 LONP2 LONRF1 LOXL4 LPCAT1 LPCAT4 LPIN2 LPIN3 LRCH4 LRP1 LRP11 LRP5 LRP8 LRRC1 LRRC57 LRSAM1 LRWD1 LTBP2 LTK LTN1 LYSMD1 MACROD1 MAD1L1 MAEL MALSU1 MAMDC4 MAN1B1 MAN2B1 MAN2C1 MAP2K4 MAP3K10 MAP3K6 MAP3K7 MAP4K2 MAPK1 MAPK11 MAPK13 MAPK8 MAPK8IP1 MAPK8IP3 MAPKAP1 MAPKBP1 MARF1 MARK3 MARS1 MAU2 MBTPS1 MCM10 MCM3AP MCM5 MCM7 MCRIP2 MDGA1 ME3 MED12 MED13L MED16 MED31 MEF2D MEGF6 MEGF8 MELTF MEST METAP1D METTL17 METTL23 METTL27 METTL3 METTL4 MFSD12 MFSD2A MGAT4B MIB2 MICAL1 MICOS13 MILR1 MINDY1 MINDY3 MINK1 MKS1 MLPH MLST8 MLX MLXIP MMAB MMD MMP19 MNMIP1 MOCOS MOSPD2 MOV10 MPHOSPH6 MPND MPRIP MRPS25 MSH3 MTA1 MTA2 MTG2 MTHFR MTMR14 MTMR4 MTRR MUS81 MUTYH MXD3 MXRA8 MYBBP1A MYBL2 MYC MYCBP2 MYEOV MYG1 MYH3 MYH9 MYO1C MYO1E MYO5C MYOF MYPOP MYRF NAA25 NAA35 NACC1 NACC2 NADK NADK2 NADSYN1 NAGS NAPSA NAT10 NAV2 NAXE NBEAL2 NCAPD3 NCAPG2 NCBP1 NCDN NCOA5 NCOR1 NCOR2 NCSTN NDOR1 NDST2 NDUFAF3 NDUFS2 NECAB3 NECAP2 NEDD4 NEIL2 NEK1 NEK4 NEK6 NELFA NELFB NENF NF1 NFKB1 NFKBIE NFKBIZ NFRKB NFS1 NGDN NHSL3 NIF3L1 NIN NINL NISCH NLRC5 NLRP1 NLRP2 NOC2L NOC4L NOL6 NOL9 NOP53 NOP9 NOSTRIN NPDC1 NPHP4 NPR2 NPRL2 NR1D1 NR2C2 NRBP2 NRDC NRG1 NSD2 NSMF NSUN4 NSUN7 NT5C NTNG2 NUAK2 NUBP2 NUDC NUF2 NUP188 NUP43 NUP85 NUP93 OAS2 OBSL1 ODAD1 ODF2 OGT OPHN1 OPLAH ORC2 OSBPL10 OSBPL3 PABPC1L PADI1 PAN2 PANK4 PAOX PAQR3 PARP12 PARP3 PARP8 PAXX PCED1A PCGF1 PCIF1 PCMTD2 PCNT PCNX3 PCSK4 PCYOX1L PCYT2 PDCD11 PDCD5 PDE4DIP PDGFC PDIA4 PDLIM4 PDRG1 PDSS1 PER1 PER3 PEX1 PEX10 PEX14 PFAS PFDN4 PFKFB2 PHACTR4 PHAF1 PHF2 PHF20L1 PHF21A PHKA2 PHLDB1 PHLDB3 PHLPP2 PHRF1 PI16 PIDD1 PIEZO1 PIF1 PIGQ PIK3C2A PIK3CD PIK3IP1 PIKFYVE PIM1 PIP4K2A PIP5K1C PITHD1 PITPNM1 PITPNM2 PITRM1 PKD1 PKD2 PKN3 PLB1 PLCB3 PLCD1 PLCD3 PLD1 PLD2 PLD3 PLEC PLEKHA2 PLEKHA6 PLEKHG3 PLEKHG4 PLEKHM2 PLEKHN1 PLEKHS1 PLK1 PLK3 PLK4 PLPPR2 PLRG1 PLXNA1 PLXNA3 PLXNB2 PLXNB3 PLXND1 PMPCA PNKD PNKP PNPLA6 PNPO POC5 PODXL POGK POGLUT1 POGLUT2 POLE POLG POLH POLM POLQ POLR1A POLR2M POLR3E POLR3GL POLRMT POMT1 POMT2 POR POU2F1 POU2F2 POU6F1 PPAN-P2RY11 PPARD PPCDC PPCS PPFIBP1 PPIL2 PPP1R13B PPP1R13L PPP1R16A PPP1R35 PPP1R37 PPP1R8 PPP2R3C PPP4R1 PPP4R3A PPP6R1 PPP6R2 PPRC1 PPWD1 PRCC PRDM10 PRDM15 PRDX6 PREPL PRICKLE3 PRKAB1 PRKCD PRKCG PRKD2 PROM2 PROSER3 PRPF31 PRPF39 PRPF8 PRR12 PRR7 PRRC2C PRSS23 PRSS3 PRSS53 PRTFDC1 PRX PSMD5 PSME2 PSMG4 PTDSS2 PTK2B PTK6 PTOV1 PTPN1 PTPN13 PTPN18 PTPN23 PTPN3 PTPRF PTPRH PTPRJ PTPRU PUM1 PWWP3A PXDC1 PXDN PYCR1 PYGB QPCTL QRICH1 QRICH2 QTRT1 RAB34 RABGAP1 RABGGTA RABGGTB RABL6 RAD51D RALGAPB RALGDS RALY RANGRF RAPGEF2 RAPGEF3 RAPGEFL1 RARA RARS2 RASA3 RASGRF1 RASSF4 RBBP4 RBL1 RBL2 RBM10 RBM19 RBM23 RBM26 RBM33 RBM41 RBM5 RBSN RCC2 RCE1 RECQL4 RER1 REV1 RFC1 RFWD3 RFX1 RHBDF2 RHEBL1 RHOBTB1 RHOT2 RHPN1 RIC1 RIC8A RINT1 RIOK3 RIPOR1 RMC1 RMDN3 RMND5B RMP64 RNASEH2C RNF103-CHMP3 RNF123 RNF138 RNF167 RNF168 RNF187 RNF207 RNF213 RNF215 RNF216 RNF220 RNF31 ROBO4 ROGDI RP9 RPAP1 RPH3AL RPL10A RPL30 RPL31 RPL37A RPP25L RPS6KA1 RPS6KA5 RPTOR RPUSD1 RRAGB RREB1 RRM2 RRP1 RUFY2 RUSC2 SACM1L SAMD4A SAMD4B SANBR SAP130 SART3 SBF1 SBNO2 SCAF1 SCAMP2 SCNN1D SCRIB SCRN1 SCRN2 SDAD1 SEC16A SEC24C SECISBP2 SELENOI SELENOO SEMA4C SEMA4D SEPTIN11 SEPTIN4 SEPTIN9 SERAC1 SERPIND1 SETD1A SETD1B SETD6 SETDB1 SF3B3 SFXN1 SGK1 SGSM2 SH2B1 SH2D3A SH2D4A SH3GL1 SH3TC1 SHKBP1 SHMT2 SHOC1 SHQ1 SIDT2 SIK3 SIPA1L3 SIRT5 SIRT6 SIRT7 SIX4 SLAMF7 SLC12A4 SLC12A7 SLC17A9 SLC1A5 SLC20A1 SLC22A31 SLC25A27 SLC25A39 SLC25A40 SLC26A11 SLC27A4 SLC29A1 SLC29A2 SLC2A11 SLC2A8 SLC30A5 SLC35E2B SLC36A1 SLC37A1 SLC37A2 SLC37A4 SLC38A2 SLC39A10 SLC39A13 SLC39A6 SLC43A1 SLC43A3 SLC45A4 SLC46A1 SLC46A3 SLC49A3 SLC4A2 SLC5A6 SLC67A1 SLC6A6 SLC6A9 SLC7A6 SLC8B1 SMARCA4 SMARCAD1 SMARCD3 SMC1A SMC3 SMC4 SMC6 SMG1 SMIM29 SMPDL3A SMYD2 SNAP47 SNAPC4 SNRNP200 SNX13 SNX17 SORCS2 SOS1 SOX13 SPAG4 SPAG5 SPAG7 SPATA2 SPC24 SPDEF SPEF2 SPIRE1 SPOUT1 SPPL2B SPRED3 SPSB3 SPTAN1 SQLE SRCAP SREBF2 SRF SRP9 SRPRA SRRM1 SSBP4 SSRP1 ST3GAL6 ST6GALNAC2 ST6GALNAC4 ST7 STAM STAMBP STARD10 STARD13 STARD3NL STARD8 STARD9 STAT2 STAT5B STAT6 STAU1 STIP1 STK11 STK26 STK36 STK38 STRIP1 STRIP2 STUB1 STX12 STXBP1 SUCO SURF2 SYMPK SYNE1 SYNE2 SYNGR1 SYNJ2 SYTL1 SYTL4 SYVN1 SZT2 TACC1 TACC2 TADA1 TAF1 TAF1C TAF4 TAF6 TANC1 TANGO2 TAPT1 TARS1 TARS2 TASOR TASOR2 TBC1D17 TBC1D22B TBC1D31 TBC1D8 TBCD TBL3 TCAP TCEAL9 TCF20 TCHP TCIRG1 TCP11L2 TCTA TCTN1 TECPR1 TECPR2 TEDC1 TEDC2 TELO2 TENT4A TEP1 TEPSIN TEX10 TFB2M TFPT TGFA TGFBI THAP3 THAP6 THOC5 THOC6 TICRR TINAGL1 TKFC TLN1 TM9SF2 TM9SF4 TMC6 TMCC2 TMCO4 TMCO6 TMEM120B TMEM129 TMEM131 TMEM14A TMEM165 TMEM181 TMEM214 TMEM38A TMEM41B TMEM63B TMEM94 TMTC3 TMX1 TNFAIP2 TNFRSF10B TNFRSF1A TNIP1 TNIP2 TNPO2 TNPO3 TNRC6A TNS2 TNS3 TOM1L2 TOMM40L TONSL TOP2A TOP3B TOP6BL TOX2 TP53INP2 TPCN1 TPCN2 TPST2 TRABD TRAF5 TRAF6 TRAM2 TRERF1 TRIM2 TRIM25 TRIM33 TRIM37 TRIM5 TRIML2 TRIP12 TRIP13 TRMT13 TRMT6 TRMT61A TRMT61B TRMU TRNAU1AP TRPC4AP TRPM7 TRRAP TSC2 TSC22D4 TSLIG2 TSPAN15 TTC7A TTC9C TTLL12 TTLL4 TUBB4B TUBE1 TUBGCP2 TUBGCP6 TULP3 TUT4 TXLNA TXNDC11 TYK2 TYRO3 TYW5 U2AF1 U2SURP UBA1 UBA7 UBAP2 UBE2O UBE3B UBR2 UBR3 UBXN1 UFL1 ULK1 UNC119B UNC13D UPF1 UPF3B URB2 UROD USE1 USF1 USF2 USP10 USP19 USP20 USP21 USP24 USP36 USP42 USP45 USP7 UTP11 UTP20 UTP25 UVSSA VGLL4 VIPAS39 VIPR1 VLDLR VPS13B VPS16 VPS28 VPS33B VPS45 VPS51 VPS72 VPS9D1 VWDE WAPL WARS2 WASHC4 WDR11 WDR18 WDR19 WDR24 WDR37 WDR5 WDR59 WDR6 WDR62 WDR70 WDR83 WDR83OS WDR90 WDR91 WDTC1 WHAMM WNK4 WRNIP1 WTIP WWC3 XAB2 XKR8 XPC XPNPEP1 XPO4 XRCC1 XRCC3 XRN1 XRRA1 YDJC YEATS2 YLPM1 YME1L1 YTHDC2 ZBED3 ZBTB17 ZC4H2 ZCCHC8 ZDHHC16 ZDHHC17 ZDHHC4 ZDHHC8 ZFC3H1 ZFPM1 ZFX ZFYVE19 ZFYVE27 ZFYVE28 ZGLP1 ZKSCAN1 ZMIZ2 ZMYM3 ZMYM5 ZNF12 ZNF17 ZNF202 ZNF217 ZNF250 ZNF354C ZNF414 ZNF418 ZNF496 ZNF511 ZNF516 ZNF598 ZNF608 ZNF623 ZNF627 ZNF653 ZNF687 ZNF692 ZSWIM6 ZSWIM8 ZWINT ZXDC

Column: supp_069773.118_Supplemental_Table_3.xlsx-All_IR-gene
Caption: Supplemental Material
Genes (1613): AAGAB AARS2 ABCA1 ABCA2 ABCA3 ABCA7 ABCB10 ABCB6 ABCB8 ABCC3 ABCF3 ABHD12 ABHD14A-ACY1 ABHD3 ABLIM1 ABLIM3 ABTB1 ABTB2 ACAA1 ACAD8 ACADVL ACAP3 ACBD4 ACBD5 ACOX1 ACP6 ACSF2 ACSL5 ACSS2 ACTN4 ACTR1B ACTR5 ACVR1B ADA ADAM15 ADAM17 ADAM8 ADAMTS12 ADAMTS16 ADAMTSL1 ADAP1 ADCK2 ADCK5 ADCY7 ADGRF5 ADH5 ADIPOR2 ADSL AFDN AFMID AGAP3 AGO1 AGO3 AGO4 AGRN AGTRAP AHCYL1 AHI1 AK2 AKAP8L AKAP9 AKIRIN1 AKNA AKR7A2 AKT3 ALDH2 ALDH3B1 ALDH4A1 ALG13 ALG9 ALS2 ALS2CL AMMECR1L AMN1 AMOTL1 AMPD2 ANAPC2 ANAPC4 ANGEL2 ANK3 ANKFY1 ANKH ANKHD1-EIF4EBP3 ANKMY2 ANKRD1 ANKRD13B ANKRD13D ANKRD29 ANKRD52 ANKS1A ANKS6 ANKZF1 ANXA3 ANXA4 AP1G2 AP1M1 AP2A2 AP4M1 AP5Z1 APAF1 APBB1 APCDD1L APEH APEX2 APOBEC3F APOL1 APPBP2 ARAP1 ARAP3 ARFGAP1 ARFGAP3 ARFGEF2 ARHGAP1 ARHGAP39 ARHGEF1 ARHGEF11 ARHGEF17 ARHGEF2 ARHGEF28 ARIH1 ARL14EP ARL6IP4 ARMC9 ARRDC1 ARRDC2 ARSA ARV1 ASAP2 ASB2 ASIC1 ATAD2B ATAD3B ATG2A ATG2B ATM ATMIN ATOSB ATP10A ATP11A ATP23 ATP2A2 ATP2B1 ATP5MC1 ATP5MC3 ATP6V0A1 ATP6V0B ATP7A ATP8B2 ATR ATXN7 AUP1 B3GLCT B9D2 BABAM1 BACE1 BAIAP3 BAP1 BAX BAZ1B BBS1 BBS2 BCAR1 BCL10 BCL3 BCL6 BCL9L BCS1L BDP1 BET1L BIN1 BIRC6 BLTP2 BLZF1 BMERB1 BOD1 BORA BPTF BRCA1 BRD1 BRD3 BRD9 BRMS1L BRPF1 BTAF1 BTBD19 BTN3A2 C18orf54 C19orf33 C21orf58 C2CD2 C2orf68 C4orf33 C5orf34 C8orf58 CAB39L CABLES2 CACNB1 CAD CALCOCO1 CAMK2G CAMSAP2 CAMTA2 CAPN2 CAPN7 CAPRIN2 CAPZA1 CARD10 CARD11 CARM1 CARS1 CASD1 CASP3 CATSPER2 CBL CBLL1 CC2D1A CC2D1B CCAR2 CCDC17 CCDC43 CCDC77 CCDC85C CCDC9 CCDC9B CCNC CCND1 CCNF CCNG2 CCP110 CD274 CD40 CD44 CD55 CD58 CD9 CDAN1 CDC123 CDC16 CDC23 CDC42BPA CDC42SE1 CDCA7 CDIPT CDK11B CDK9 CDPF1 CDYL CELSR3 CEMIP2 CEP131 CEP170B CEP250 CEP350 CEP70 CEP89 CEP95 CERCAM CFAP251 CFAP45 CHAF1A CHCHD1 CHD1L CHD7 CHD8 CHFR CHKB CHMP4C CHST10 CHTF18 CHTOP CIB1 CIITA CIT CLCN2 CLCN6 CLDN1 CLDN7 CLDND1 CLIC3 CLK2 CLMN CLSTN1 CLSTN3 CLTCL1 CLUH CMIP CMTR1 CNKSR1 CNPPD1 CNTNAP1 CNTROB COG2 COL18A1 COL27A1 COL6A3 COL7A1 COMMD4 COPG1 CPAP CPEB4 CPLANE1 CPNE1 CPNE2 CPNE5 CPNE7 CPNE8 CPSF1 CPSF4 CRAMP1 CRAT CRBN CRY1 CRYBG3 CSK CSNK1A1 CSNK2A1 CSRNP1 CSTF2 CSTF3 CTSF CTTN CTU2 CUEDC1 CUL7 CUL9 CXXC1 CYFIP1 DAGLA DALRD3 DARS2 DAZAP1 DCAF1 DCAF11 DCAKD DCBLD1 DCLRE1C DCPH1 DCTN1 DCTN5 DCUN1D2 DDX11 DDX20 DDX31 DDX3X DDX41 DDX55 DDX56 DECR2 DENND11 DENND2D DENND3 DENND4B DENND5A DGAT1 DGCR2 DGCR8 DGKA DGKD DGKQ DHX30 DHX34 DHX35 DHX38 DHX9 DIP2A DKC1 DLG5 DLGAP4 DMAP1 DMBT1 DMXL1 DNAAF5 DNAAF9 DNAH14 DNAH2 DNAH5 DNAJA3 DNAJB12 DNAJC14 DNAJC2 DNHD1 DNM1L DNMT1 DNMT3B DNTTIP1 DOCK5 DOCK6 DOCK9 DOLPP1 DPAGT1 DPM2 DPY19L1 DPY19L3 DRAM2 DROSHA DSC2 DTWD1 DTX3 DUS1L DUSP12 DUSP6 DVL1 DVL3 DYNC1H1 DYNC2I1 DYNLT2B DYRK1A DYSF DZIP3 EARS2 EBF4 ECHS1 ECPAS EDC4 EED EEIG1 EFNA1 EFTUD2 EGFR EHBP1L1 EHF EIF2AK2 EIF2B1 EIF2B2 EIF2B5 EIF2D EIF3B EIF3G EIF3J EIF3M EIF4A1 EIF4E EIF4ENIF1 ELAC2 ELL2 ELMO2 ELOA EMD EME1 EML6 ENO2 ENO3 ENTPD4 EP400 EPC1 EPHB2 EPN2 EPS8 EPS8L2 ERAP1 ERBB2 ERCC2 ESS2 ESYT1 ESYT2 ETAA1 ETFDH ETV1 EVI5L EVPL EXD3 EXOC7 FAH FAHD2A FAM114A1 FAM131A FAM171A2 FAM193B FAM241B FAM50A FANCA FANCD2 FANCG FANCI FANCL FARP1 FASN FAXDC2 FBXL12 FBXL2 FBXL3 FBXO33 FBXO4 FBXO42 FBXO5 FCHO1 FCHSD2 FGD6 FHDC1 FHIP2A FHIP2B FIBCD1 FIBP FKBP8 FLII FLNA FLOT2 FLVCR1 FMNL1 FMNL2 FN1 FNBP1L FOXJ3 FOXK1 FOXK2 FOXM1 FOXP4 FRYL FST FSTL3 FTL FUBP3 FXR1 G2E3 GAK GALE GALK1 GALNT3 GARNL3 GAS2L1 GBF1 GCN1 GEM GFUS GGA1 GGCX GIT1 GK5 GLMN GLYR1 GMIP GNG5 GNL3L GOPC GOT1 GPAT2 GPATCH1 GPR137B GPS1 GPS2 GPSM1 GRAMD4 GRINA GRIPAP1 GRK2 GRK4 GRK5 GRK6 GRSF1 GSAP GSE1 GSS GSTCD GSTM4 GTF3C1 GTPBP10 GTPBP2 GTPBP4 GUF1 GYS1 GZF1 HACL2 HAGHL HARS1 HARS2 HAUS5 HAUS6 HCFC1 HDAC1 HDAC10 HEATR1 HEATR6 HECTD4 HERC2 HERC4 HEXD HFE HGS HID1 HINT2 HIP1R HIPK1 HLTF HMGN2 HNRNPA1 HNRNPA2B1 HNRNPA3 HNRNPM HPS1 HPS3 HPS4 HSD17B11 HSDL1 HSF1 HSF4 HSP90AB1 HSPG2 HTT HUWE1 IAH1 ICOSLG IDH3B IDH3G IFFO2 IFRD2 IFT122 IFT140 IFT172 IFT56 IGDCC4 IGF2BP2 IGF2BP3 IGFBP1 IKBKB IL12A IL18BP IL1B IL31RA ILK IMPDH1 IMPDH2 INF2 ING3 ING4 INPP4A INPP5A INPP5E INPPL1 INTS1 INTS15 INTS3 INTS7 INTS9 IPO4 IPO9 IQCJ-SCHIP1 IQGAP3 IQSEC1 IQSEC2 IRAK1 ISOC1 ITGA10 ITGA3 ITGA5 ITGA6 ITGB4 ITIH4 ITPA ITPR3 ITSN1 IVD IWS1 JAG1 JMJD7-PLA2G4B JMJD8 JMY KANK2 KAT2A KAT5 KATNB1 KATNBL1 KAZN KCNAB2 KCNN4 KCTD2 KDM4A KDM4B KDM5A KDM5B KDM5C KDSR KHDC4 KIAA1671 KIF13B KIF21A KIF2C KIF7 KIF9 KIFC2 KIRREL1 KLF2 KLF4 KLHDC3 KLHL23 KLHL36 KMT2B KMT5C KNL1 KNTC1 KPTN KRABD4 KRIT1 KRT34 KRT7 L1CAM L3MBTL1 LAMA3 LAMA5 LAMB2 LARP1 LARP4B LARP7 LENG8 LEPR LFNG LGALS8 LGALSL LIG3 LINS1 LIPG LLGL1 LLGL2 LONP2 LONRF1 LOXL4 LPCAT1 LPCAT4 LPIN2 LPIN3 LRCH4 LRP1 LRP11 LRP5 LRP8 LRRC1 LRRC57 LRSAM1 LRWD1 LTBP2 LTK LTN1 LYSMD1 MACROD1 MAD1L1 MAEL MALSU1 MAMDC4 MAN1B1 MAN2B1 MAN2C1 MAP2K4 MAP3K10 MAP3K6 MAP3K7 MAP4K2 MAPK1 MAPK11 MAPK13 MAPK8 MAPK8IP1 MAPK8IP3 MAPKAP1 MAPKBP1 MARF1 MARK3 MAU2 MBTPS1 MCM10 MCM3AP MCM5 MCM7 MCRIP2 MDGA1 ME3 MED12 MED13L MED16 MED31 MEF2D MEGF6 MEGF8 MELTF MEST METAP1D METTL17 METTL23 METTL27 METTL3 METTL4 MFSD12 MFSD2A MGAT4B MIB2 MICAL1 MICOS13 MILR1 MINDY1 MINDY3 MINK1 MKS1 MLPH MLST8 MLX MLXIP MMAB MMD MMP19 MNMIP1 MOCOS MOSPD2 MOV10 MPHOSPH6 MPND MPRIP MRM1 MRPS25 MSH3 MTA1 MTA2 MTG2 MTHFR MTMR14 MTMR4 MTRR MUS81 MUTYH MXD3 MXRA8 MYBBP1A MYBL2 MYC MYCBP2 MYEOV MYG1 MYH3 MYH9 MYO19 MYO1C MYO1E MYO5C MYOF MYPOP MYRF NAA25 NAA35 NACC1 NACC2 NADK NADK2 NADSYN1 NAGS NAPSA NAT10 NAV2 NAXE NBEAL2 NCAPD3 NCAPG2 NCBP1 NCDN NCOA5 NCOR1 NCOR2 NCSTN NDOR1 NDST2 NDUFAF3 NDUFS2 NECAB3 NECAP2 NEDD4 NEIL2 NEK1 NEK4 NEK6 NELFA NELFB NENF NF1 NFKB1 NFKBIE NFKBIZ NFRKB NFS1 NGDN NHSL3 NIF3L1 NIN NINL NISCH NLRC5 NLRP1 NLRP2 NOC2L NOC4L NOL12 NOL6 NOL9 NOP53 NOP9 NOSTRIN NPDC1 NPEPL1 NPHP4 NPR2 NPRL2 NR1D1 NR2C2 NRBP2 NRDC NRG1 NSD2 NSMF NSUN4 NSUN7 NT5C NTNG2 NUAK2 NUBP2 NUDC NUF2 NUP188 NUP43 NUP85 NUP93 OAS2 OBSL1 ODAD1 ODF2 OGT OPHN1 OPLAH ORC2 OSBPL10 OSBPL3 PABPC1L PADI1 PAN2 PANK4 PAOX PAQR3 PARP12 PARP3 PARP8 PAXX PCED1A PCGF1 PCIF1 PCMTD2 PCNT PCNX3 PCSK4 PCYOX1L PCYT2 PDCD11 PDCD5 PDE4DIP PDGFC PDIA4 PDLIM4 PDRG1 PDSS1 PER1 PER3 PEX1 PEX10 PEX14 PFAS PFDN4 PFKFB2 PHACTR4 PHAF1 PHF2 PHF20L1 PHF21A PHKA2 PHLDB1 PHLDB3 PHLPP2 PHRF1 PI16 PIDD1 PIEZO1 PIF1 PIGQ PIK3C2A PIK3CD PIK3IP1 PIKFYVE PIM1 PIP4K2A PIP4K2B PIP5K1C PITHD1 PITPNM1 PITPNM2 PITRM1 PKD1 PKD2 PKN3 PLB1 PLCB3 PLCD1 PLCD3 PLD1 PLD2 PLD3 PLEC PLEKHA2 PLEKHA6 PLEKHG3 PLEKHG4 PLEKHM2 PLEKHN1 PLEKHS1 PLK1 PLK3 PLK4 PLRG1 PLXNA1 PLXNA3 PLXNB2 PLXNB3 PLXND1 PMPCA PNKD PNKP PNPLA6 PNPO POC5 PODXL POGK POGLUT1 POGLUT2 POLE POLG POLH POLM POLQ POLR1A POLR2M POLR3E POLR3GL POLRMT POMT1 POMT2 POR POU2F1 POU2F2 POU6F1 PPAN-P2RY11 PPARD PPCDC PPCS PPFIBP1 PPIL2 PPP1R13B PPP1R13L PPP1R16A PPP1R35 PPP1R37 PPP1R8 PPP2R3C PPP4R1 PPP4R3A PPP6R1 PPP6R2 PPRC1 PPWD1 PRCC PRDM10 PRDM15 PRDX6 PREPL PRICKLE3 PRKAB1 PRKCD PRKCG PRKD2 PROM2 PROSER3 PRPF31 PRPF39 PRPF8 PRR12 PRR7 PRRC2C PRSS23 PRSS3 PRSS53 PRTFDC1 PRX PSMD5 PSME2 PSMG4 PTDSS2 PTK2B PTK6 PTOV1 PTPN1 PTPN13 PTPN18 PTPN23 PTPN3 PTPRF PTPRH PTPRJ PTPRU PUM1 PXDC1 PXDN PYCR1 PYGB QPCTL QRICH1 QRICH2 QTRT1 RAB34 RABGAP1 RABGGTA RABGGTB RABL6 RAD51D RALGAPB RALGDS RALY RANGRF RAPGEF2 RAPGEF3 RAPGEFL1 RARA RARS2 RASA3 RASGRF1 RASSF4 RBBP4 RBL1 RBL2 RBM10 RBM19 RBM23 RBM26 RBM33 RBM41 RBM5 RBM8A RBSN RCC2 RCE1 RECQL4 RER1 REV1 RFC1 RFWD3 RFX1 RHBDF2 RHEBL1 RHOBTB1 RHOT2 RHPN1 RIC1 RIC8A RINT1 RIOK3 RIPOR1 RMC1 RMDN3 RMND5B RMP64 RNASEH2C RNF103-CHMP3 RNF123 RNF138 RNF167 RNF168 RNF187 RNF207 RNF213 RNF215 RNF216 RNF220 RNF31 ROBO4 ROGDI RP9 RPAP1 RPH3AL RPL10A RPL30 RPL31 RPL37A RPP25L RPS6KA1 RPS6KA5 RPTOR RPUSD1 RRAGB RREB1 RRM2 RRP1 RUFY2 RUSC2 SACM1L SAMD4A SAMD4B SANBR SAP130 SART3 SBF1 SBNO2 SCAF1 SCAMP2 SCNN1D SCRIB SCRN1 SCRN2 SDAD1 SEC16A SEC24C SECISBP2 SELENOI SELENOO SEMA4C SEMA4D SERAC1 SERPIND1 SETD1A SETD1B SETD6 SETDB1 SF3B3 SFXN1 SGK1 SGSM2 SH2B1 SH2D3A SH2D4A SH3GL1 SH3TC1 SHKBP1 SHMT2 SHOC1 SHQ1 SIDT2 SIK3 SIPA1L3 SIRT5 SIRT6 SIRT7 SIX4 SLAMF7 SLC12A4 SLC12A7 SLC17A9 SLC1A5 SLC20A1 SLC22A31 SLC25A27 SLC25A39 SLC25A40 SLC26A11 SLC27A4 SLC29A1 SLC29A2 SLC2A11 SLC2A8 SLC30A5 SLC35E2B SLC36A1 SLC37A1 SLC37A2 SLC37A4 SLC38A2 SLC39A10 SLC39A13 SLC39A6 SLC43A1 SLC43A3 SLC45A4 SLC46A1 SLC46A3 SLC49A3 SLC4A2 SLC5A6 SLC67A1 SLC6A6 SLC6A9 SLC7A6 SLC8B1 SMARCA4 SMARCAD1 SMARCD3 SMC1A SMC3 SMC4 SMC6 SMG1 SMIM29 SMPDL3A SMYD2 SNAP47 SNAPC4 SNRNP200 SNX13 SNX17 SOCS7 SORCS2 SOS1 SOX13 SPAG4 SPAG5 SPAG7 SPATA2 SPC24 SPDEF SPEF2 SPIRE1 SPOUT1 SPPL2B SPRED3 SPSB3 SPTAN1 SQLE SRCAP SREBF2 SRF SRP9 SRPRA SRRM1 SSBP4 SSRP1 ST3GAL6 ST6GALNAC2 ST6GALNAC4 ST7 STAM STAMBP STARD10 STARD13 STARD3NL STARD8 STARD9 STAT2 STAT5B STAT6 STAU1 STIP1 STK11 STK26 STK36 STK38 STRIP1 STRIP2 STUB1 STX12 STXBP1 SUCO SURF2 SYMPK SYNE1 SYNE2 SYNGR1 SYNJ2 SYTL1 SYTL4 SYVN1 SZT2 TACC1 TACC2 TADA1 TADA2A TAF1 TAF1C TAF4 TAF6 TANC1 TANGO2 TAPT1 TARS1 TARS2 TASOR TASOR2 TBC1D17 TBC1D22B TBC1D31 TBC1D8 TBCD TBL3 TCAP TCEAL9 TCF20 TCHP TCIRG1 TCP11L2 TCTA TCTN1 TECPR1 TECPR2 TEDC1 TEDC2 TELO2 TENT4A TEP1 TEPSIN TEX10 TFB2M TFPT TGFA TGFBI THAP3 THAP6 THOC5 THOC6 TICRR TINAGL1 TKFC TLN1 TM9SF2 TM9SF4 TMC6 TMCC2 TMCO4 TMCO6 TMEM120B TMEM129 TMEM131 TMEM14A TMEM165 TMEM181 TMEM214 TMEM38A TMEM41B TMEM63B TMEM94 TMTC3 TMX1 TNFAIP2 TNFRSF10B TNFRSF1A TNIP1 TNIP2 TNPO2 TNPO3 TNRC6A TNS2 TNS3 TOM1L2 TOMM40L TONSL TOP2A TOP3B TOP6BL TOX2 TP53INP2 TPCN1 TPCN2 TPST2 TRABD TRAF5 TRAF6 TRAM2 TRERF1 TRIM2 TRIM25 TRIM33 TRIM37 TRIM5 TRIML2 TRIP12 TRIP13 TRMT13 TRMT6 TRMT61A TRMT61B TRMU TRNAU1AP TRPC4AP TRPM7 TRRAP TSC2 TSC22D4 TSLIG2 TSPAN15 TTC7A TTC9C TTLL12 TTLL4 TUBB4B TUBE1 TUBGCP2 TUBGCP6 TULP3 TUT4 TXLNA TXNDC11 TYK2 TYRO3 TYW5 U2AF1 U2SURP UBA1 UBA7 UBAP2 UBE2O UBE3B UBR2 UBR3 UBXN1 UFL1 ULK1 UNC119B UNC13D UPF1 UPF3B URB2 UROD USE1 USF1 USF2 USP10 USP19 USP20 USP21 USP24 USP36 USP42 USP45 USP7 UTP11 UTP20 UTP25 UVSSA VGLL4 VIPAS39 VIPR1 VLDLR VPS13B VPS16 VPS28 VPS33B VPS45 VPS51 VPS72 VPS9D1 VWDE WAPL WARS2 WASHC4 WDR11 WDR18 WDR19 WDR24 WDR37 WDR5 WDR59 WDR6 WDR62 WDR70 WDR83 WDR83OS WDR90 WDR91 WDTC1 WHAMM WNK4 WRNIP1 WTIP WWC3 XAB2 XKR8 XPC XPNPEP1 XPO4 XRCC1 XRCC3 XRN1 XRRA1 YDJC YEATS2 YLPM1 YME1L1 YTHDC2 ZBED3 ZBTB17 ZC4H2 ZCCHC8 ZDHHC16 ZDHHC17 ZDHHC4 ZDHHC8 ZFC3H1 ZFPM1 ZFX ZFYVE19 ZFYVE27 ZFYVE28 ZGLP1 ZKSCAN1 ZMIZ2 ZMYM3 ZMYM5 ZNF12 ZNF17 ZNF202 ZNF217 ZNF250 ZNF354C ZNF414 ZNF418 ZNF496 ZNF511 ZNF516 ZNF598 ZNF608 ZNF623 ZNF627 ZNF653 ZNF687 ZNF692 ZSWIM6 ZSWIM8 ZWINT ZXDC

Column: supp_069773.118_Supplemental_Table_3.xlsx-NRDE2-affected_IR-ensembl_id; supp_069773.118_Supplemental_Table_3.xlsx-NRDE2-affected_IR-gene
Caption: Supplemental Material
Genes (152): ABHD14A-ACY1 ABTB1 ACADVL ACAP3 ACTR1B ADAM15 AFMID AMPD2 ANKRD13B ANKRD13D ANKS1A ANXA3 AP2A2 ARL6IP4 ASAP2 ATG2A ATP2A2 AUP1 BAX BOD1 BRD9 CAD CALCOCO1 CD58 CDIPT CEP131 CLK2 CMTR1 COL7A1 COMMD4 CPSF1 CRY1 CUL9 DALRD3 DCTN5 DDX31 DDX55 DGKD DMAP1 DOCK5 DOCK6 DPM2 DUS1L EML6 ENTPD4 EP400 ERCC2 FAHD2A FXR1 GGA1 GMIP GNG5 GRIPAP1 GSS GTPBP2 HGS HINT2 HNRNPM HSF1 HSF4 IDH3B IDH3G IFRD2 ILK INF2 IQGAP3 IRAK1 ITPR3 JAG1 KANK2 KAT2A KDM5C KIFC2 LAMA5 LAMB2 LTK MAMDC4 MAN1B1 MAN2C1 MCM3AP MED12 METTL17 METTL23 MIB2 MOV10 MTA1 MXRA8 MYG1 MYO1C NBEAL2 NCAPG2 NPRL2 NRBP2 NSMF NT5C PCED1A PIEZO1 PIF1 PITPNM1 PLXNA3 PLXNB2 POLE POLR3GL POMT2 POU2F2 PRPF8 PXDN RABL6 RBL1 RBM10 RECQL4 RHOT2 RMC1 RNF213 RNF215 SBNO2 SGSM2 SH2D3A SHKBP1 SLC12A4 SLC4A2 SNAPC4 SPAG5 SPPL2B STAT5B STAT6 STK11 STK26 STRIP2 SYVN1 TANC1 TCIRG1 TMEM63B TNFRSF10B TPCN1 TRIM37 TRIM5 TUBGCP6 UBA7 ULK1 UNC13D USF1 VPS28 VPS72 WDR19 WDTC1 XAB2 ZDHHC8 ZMIZ2 ZNF598 ZNF692 ZWINT

Column: supp_069773.118_Supplemental_Table_1.xlsx-NRDE2-GFP_IP-MS-NRDE2-GFP_protein_interactions_detected_by_mass_spectrometry
Caption: Supplemental Material
Genes (135): ACIN1 ANXA2 AQR ATAD3A BCLAF1 CALML3 CASC3 CCDC9 CDC40 CDC5L CHTOP CRNKL1 CWC15 DAP3 DDX17 DDX39A DDX3Y DHX15 DHX35 DHX8 EEF1A1 EFTUD2 EIF4A3 ELAVL1 EMD ERH EXOSC10 EXOSC2 EXOSC4 EXOSC6 EXOSC7 FIP1L1 FYTTD1 GGCT H2AC12 H2BC3 HNRNPA2B1 HNRNPC HNRNPCL2 HNRNPF HNRNPH3 HNRNPK HNRNPL HNRNPM HNRNPU HSPA1B HSPA5 HSPA8 HSPA9 HSPB1 IGF2BP1 IGF2BP3 ILF2 ILF3 ISY1 MAGOH MATR3 MRPS14 MRPS16 MRPS18B MRPS22 MRPS27 MRPS31 MTREX NCBP1 NCBP3 NRDE2 PABPC1 PCBP1 PGAM5 PNN PPIE PRH1 PRPF8 RALY RBM39 RBM8A RBMX RNPS1 RPL12 RPL17 RPL22 RPL23 RPL23A RPL31 RPL38 RPLP0 RPLP1 RPLP2 RPS13 RPS14 RPS15 RPS15A RPS16 RPS18 RPS23 RPS24 RPS25 RPS26 RPS27 RPS28 RPS3 RPS4X SAP18 SARNP SF3B3 SF3B6 SNRNP200 SNRNP40 SNRPA SNRPB SNRPD1 SNRPD2 SNRPD3 SNRPE SNRPF SNW1 SRRM2 SRSF6 SRSF7 SSBP1 SYF2 THOC1 THOC5 THOC6 THRAP3 TRA2B TUBA1C TUBB4B TXN UBA52 XAB2 YBX1 ZC3H11A ZC3H14

Column: supp_069773.118_Supplemental_Table_4.xlsx-Sheet1-Unnamed_4
Caption: Supplemental Material
Genes (44): ADD1 ALCAM AP2A2 ATP2A2 BAG6 BAIAP2L1 BCAP31 BCAT2 CARS1 CDCA7L CHD1L COL18A1 COL6A3 CSNK1D DCUN1D4 DDX19B ETV6 FLNB GMEB2 HNRNPH1 KIF2C LETMD1 MAGI1 MICAL2 MRC2 MRRF MTOR NAT10 NENF NR2F6 RNF103-CHMP3 RPS29 SMG5 SMS STAT5B TACC3 TAF6L TBC1D1 TRAK1 TRAPPC1 TRIP4 TSEN15 TUBGCP2 ZNF410
